Gene lists read by software from the paper's tables and supplementary files (Rummagene). Names were converted to human gene symbols, whatever the organism studied; row order is not kept.

Genes (492): DPEP2 ZNF831 IKZF3 TREM1 EBLN2 LDHA CAPZA2 IL7R SLC7A6 GAS7 FAM117B GRB10 CARD6 AHSP GPR141 SULF2 SCML4 TARP RNASE2 APEX1 CD24 PYGL BNIP2 FOLR3 ADAM9 TNFAIP6 NPIPA3 HLA-DRB4 SLAMF1 LAX1 PRPF8 ITK GPR160 CAMK2D TGFBR3 CCDC88C GNLY PGLYRP1 ARG1 MCTP2 ITGB3 LTB LIN7A KLHL2 CCND2 ELP2 TMEM63A MAP2K6 CDKAL1 BAZ1A ANXA3 NLRP1 PIM2 LEF1 SYCP2 OXNAD1 ATP6V1C1 TTC39C AGTPBP1 HPR PLSCR1 IFNGR1 ABCA13 ITGAL CEACAM1 IGIP DRAM1 CCR7 NELL2 SH2D1B ERLIN1 SERPINB1 FGD4 RPS4X TNFAIP2 MPEG1 PRKCH HLA-DMA SNX3 KLRF1 LRG1 CR1L SLC38A1 PDPR RALGAPA2 DACH1 BTN3A1 BST1 ZNF438 CAMK1D RASGRP1 THEMIS F5 SLC25A40 HP RAB27A MMADHC SEC62 ITGB7 LDB1 FEM1C FCAR LIPN SLC26A8 CCDC141 EIF4B CD4 GK IKZF2 GYG1 SLC25A24 AGAP4 PSTPIP2 SAMD3 BTN3A2 HLA-DQA2 FAR1 GIMAP1-GIMAP5 PRKCQ PADI4 CLC PSMA6 UBE2J1 CD6 USP28 SIRPG ANKRD36 SLPI WIPI1 MERTK CD40LG CBLB ATP13A3 PLCG1 GOLGA8B GZMH MMRN1 TENM1 CD96 PLBD1 GOLGA8A B4GALT5 SYNE2 AGAP6 TIFA CACNA1E UTY NLRC4 FNBP4 FCER1A LMNB1 IFI27 KREMEN1 TNFSF13B SPN TMC8 ITFG2 ITGA4 MKNK1 IRAK3 SAMSN1 TCN1 UTRN BCL2 ETS1 PDGFC ST6GALNAC3 SGK1 DSC2 CIRBP HLA-DRB5 MMP9 SIDT1 AGAP9 MGAM HCAR2 VNN1 IL1R2 PPP4R2 METTL9 CRISP3 FCGR1A WDFY3 RNASE3 RASGRF2 SGTB ABCD2 HK3 UGCG ATP9A JAK2 HLA-DRB3 HLA-DPB1 ATP2B1 WSB1 TLR2 RPL18A MBOAT2 DOCK9 PI3 ARL4C WBP11 LTF CST7 C3AR1 LACTB ANXA6 ANKRD36B BTN3A3 CD3D HLA-DRB1 RNF125 IL1R1 TMEM260 VSIG1 PCED1B FYN TRIQK FCRL3 NEDD4 SMPDL3A ATP8B2 BCL2A1 RHOU FAM20A CD3E MCTP1 SLC22A4 LRRN1 CNIH4 TIMM10B ADAM28 TMT1B PARP15 LY9 ERAP2 AKT3 ACSL4 TRAT1 ESYT1 GADD45A DPY19L3 BCL6 ZDHHC20 KCNA3 HLA-DQA1 CTSW FCRL6 HCAR3 AZI2 FKBP5 NFIL3 IL5RA LCN2 KIF1B IFIT1B RCAN3 GBP5 GPR183 PDCD4 NFATC2 DDX10 CHI3L1 CD79A ATP8B4 KLRG1 ST6GAL1 SP140 SRPK1 IL18R1 TMEM109 CPEB4 CLIC2 BACH2 CLEC1B STOM DOCK10 NME8 LRBA GZMB P2RY10 CCL5 CA4 TRPS1 AGFG1 PRF1 ITGAM TC2N HLA-DPA1 PROK2 FAR2 CD28 SLC4A7 IDI1 RORA KMT2A S100A9 CR1 CYP1B1 SLAMF7 KLF12 MAPK14 ALPL SIPA1L2 DGKA ANKRD22 EEIG1 ASPH NSUN7 TNIK NECAB1 DEFA4 IL10RA TXN TLR8 CLEC2D GPR174 FGL2 HPGD RPS28 OLFM4 KCNE1 GZMA TDRD9 THBS1 HSPA8 PFKFB3 PTGDR EVL CASS4 SPOCK2 KLRB1 PILRA KLRC4 EEF2 DEFA1B PHTF1 ATP11B ETS2 HLA-DRA MMP8 PPIAL4E RGS18 CDADC1 HGF P2RY8 EXOC6 PFKFB2 RAB32 FLT3LG GZMK ACER3 CSGALNACT2 CEACAM8 B3GNT2 RASA3 CYSTM1 HMGB2 TCF7 PGD ATM OLAH RETN LPXN GPR84 MAML2 GCNT4 BMX SLFN12L SLC1A3 HLA-DQB1 CAMK4 TESPA1 STAT4 IL18RAP MYBL1 CX3CR1 GPR18 KLRD1 ACSL1 PPP1R3D CA1 BCL11B SCPEP1 DHRS9 CD52 CD177 APOBEC3D GBP4 PCMT1 CD27 CLEC5A MS4A1 CIITA LY6G5B S100A12 EMB FCER1G RPS6KA5 MTR CD22 ANXA1 SLC2A3 CD247 LCK CA5B DCAF16 TAS2R30 S100A8 NUP210 PPBP SKAP1 UPP1 SORT1 HLA-DMB UBASH3A TOX SULT1B1 LDHB APOL3 CD2 GALNT14 MS4A4A PHOSPHO1 NPIPB11 PPIAL4D DDX24 CD3G WDR75 DPP4 TXK ADM SLAMF6 CD163 TRIB1 DYSF ENTPD7 TTC3 SOCS3 YOD1 GALT ANKRD34B DTHD1 SLFN5 GCA CCR3 ARRB1 CLEC4D GCLM CTC1 RPS16 OSBPL3 TRAF5 PRR5L LILRA5 MEF2A ZBTB40 TRIB2 PYHIN1 SLCO4C1 PITPNC1 B3GNT5 BTLA TBC1D8 PDSS1 FGFBP2 ICAM2 MGA NPIPA5 TAGAP ARL17A MME TRANK1 GIMAP7 DENND2D AFG2A STK39 CD74 RRN3 ZFP36L2 BPI CHMP7 NAIP CD5 SLC37A3 GIMAP4 GCSAM SH3GLB1 TLR5 SERINC5 CHPT1 ICOS
Column: 12920_2023_1453_MOESM1_ESM.xlsx-DEGs-Unnamed_0; 12920_2023_1453_MOESM1_ESM.xlsx-DEGs-symbol
Caption: The results of the normalization of the GSE**1**  Additional file 1. Table S1:The details of the DEGs, WGCNA, and intersection of them

Genes (682): HHEX HGF KIF1B ESYT1 CCL5 FCGR1A KLRC4 AGAP4 TC2N F5 ZNF831 ITPRID2 RNASE2 PLBD1 ANKRD36 APMAP ADM SLFN5 DPY19L3 SH2D1B PIK3AP1 LAX1 EEIG1 PTGDR DCAF16 DNAJC25 CHMP2B SLA BCL2 CARD6 HLA-DPB1 AHSP TIPARP PPBP IL5RA SRA1 RASGRF2 LRRC42 SERPINB1 LRG1 TP53I3 PPP4R2 APOL3 LPXN LMNB1 PDSS1 PSMA6 PPIAL4D ANXA3 GK UPP1 FGL2 LDHA FGD4 CAPZA2 MGAM SLC26A8 MTARC1 UBE2W CDADC1 CX3CR1 KCNE1 ZNF281 GBP5 SLC2A14 RAB27A ARL11 IL10RB DPP4 CCDC141 FBXL5 CA1 AZI2 ATP6V1C1 SGK1 IL10RA DYNLT1 THEMIS CD40LG FGF13 FAM117B MMRN1 AGAP6 SHOC2 HLA-DRA USP28 RPS16 CD3E FNBP4 NELL2 EVL IL18R1 P2RY8 NFIL3 SPPL2A MAN1A1 CD96 OXNAD1 RNASE3 CEACAM1 NUP210 SAMD3 TRIB2 QTMAN CCDC88C ST6GALNAC3 TLR2 ARLN PFKFB4 FKBP5 HLA-DRB5 PDCD4 PDCD10 HLA-DQB1 SKAP2 S100A12 HLA-DQA1 E2F3 RGS18 OSCAR CR1 TNFAIP2 GZMA KMT2A SPOCK2 GZMH KREMEN1 JAK2 AP3S1 HSBP1 ARL17A BPI HLA-DPA1 MKNK1 ABCA13 CD58 SCML4 UTY GIMAP7 TMEM63A NQO2 CLIC1 FBXO9 P2RY10 CHPT1 VAMP3 SLC25A24 CACNA1E HLA-DQA2 DACH1 NRDC SLAMF6 APEX1 CRISP3 SULT1B1 RPS28 AGTPBP1 SF3B6 EXOC6 SLC2A3 RASA3 FAM20A RASGRP1 GK3 THBS1 PI3 CNEP1R1 RIT1 CA4 LIPN PHTF1 MS4A1 FOLR3 SLC25A40 CAMK2D CD74 HMGB2 TARP AKT3 PLSCR1 CMTM1 MAP2K6 ARPC1A IFI27 UBE2F LTB ZDHHC3 SNX3 SLC1A3 MAP3K20 PGLYRP1 ATM AKIRIN2 EIF4E3 ICAM2 FCER1A MTR OLAH PARP15 CD3D DSE GALNT2 DSC2 WBP11 NAIP NDUFA1 SYCP2 RRAGD PDZD8 LTF S100A9 TWF1 PSMD9 PDGFC MBOAT2 TMEM33 LIN7A GALNT14 ANKRD22 KL SLAMF1 CA5B SLC37A3 PXK PRPF8 DOCK10 SLCO4C1 LRRN1 ACTR10 IRAK3 TREM1 LATS2 MEF2A ADAM28 PITPNC1 ACER3 CLEC5A NLRC4 TCN1 KLRB1 FYN ZDHHC17 FLOT1 AFG2A TENM1 FHIP2A TNIK RAB10 CHMP7 HPGD CIITA CTSW TXN CBLB GCLM ZNF438 ITGAL HCAR2 LYPLA1 GSTO1 ABCD2 TNFSF13B CCR3 FLT3LG SRGN MMADHC TXK GALNT3 PLEKHF2 CLC RTN4 RORA EIF4B B3GNT5 GCA HAUS4 TGFBR1 CYP1B1 SLAMF7 OAT LAMTOR5 FGFBP2 VPS9D1 YOD1 TRANK1 IL7R RHOU HLA-DMB WIPI1 DHRS9 ICOS MERTK RAB32 FCRL6 DDX10 MSL3 MS4A4A CD177 UBE2D1 SQOR PROK2 CCDC126 ANKRD36B JAK3 KLHL2 S100A8 ALPL HSPA8 RBMS1 STAT4 SFXN5 DOCK9 LAMTOR3 NSUN7 STK39 ARL8A MCU RABGEF1 RPS4X SLFN12L GNG5 ITFG2 SLC51A RHOT1 TMEM70 GIMAP1-GIMAP5 PILRA CD5 TMEM167A SKAP1 DPEP2 FCAR GADD45A SYNE2 B3GNT2 RALGAPA2 MAML2 OLFM4 LY6G5B ARID3A CLIC2 CAB39 ANO10 PPP1R3D NPIPA3 ATP11B SIRPG TCF7 PTPN12 HP GPR174 DENND2D AZIN1 ROPN1L RP2 ZDHHC20 ANXA6 ATP2B1 CAPZA1 HTATIP2 ERAP2 TBC1D8 CLEC1B SGTB ACSL4 CASS4 ITGB7 DCP2 TRIQK WDR75 MYL12A GBP4 NFATC2 PCED1B LDB1 IFNGR1 SOCS3 CD52 GYG1 KCNH7 CD55 CD59 NLRP1 VAPA EIF4G3 LILRB3 CST7 PRKCH GPR183 ITGB3 SMPDL3A VAMP7 JMJD6 UBE2J1 NPTN TAGAP GCSAM ARPC3 TLR5 SLPI TMEM260 MAP3K8 TMT1B ATP11A MCEMP1 CD24 PECR GRB10 SFT2D1 CR1L MCTP1 LACTB KLRF1 STOM SH3GLB1 RPL18A GAS7 UGCG S100P NME8 KCNA3 BACH2 FCER1G PFKFB3 ATP8B2 EBLN2 LRBA GZMB ENTPD7 HLA-DRB1 TGFBR3 B4GALT5 CLEC2D BLOC1S1 FKBP1C TAS2R30 LILRA5 DEFA4 CEACAM8 SIDT1 CIRBP DPH3 TRPS1 ADAM9 CPEB4 CD2 ANKRD34B CD28 DGKA TMED8 ARG1 BTLA HLA-DMA UBASH3A GIMAP4 LYRM1 USB1 BAZ1A ASPH CDC42EP3 PLCG1 BTN3A1 CD79A SELENOT GNLY SRPK1 PHOSPHO1 FCRL3 MME HCAR3 C3AR1 UBL5 HPR RCAN3 ACVR1B TDRD9 PRF1 SPTLC2 NPIPA5 ACSL3 CUX1 PPIAL4E IKZF2 POMP TLR8 TTC3 BNIP2 ALPK1 ERLIN1 FOXN2 GPR18 PYGL PFKFB2 FGFR1OP2 VSIG1 CD6 PIK3CB ELP2 MYBL1 SDHAF3 CNIH4 PRR5L IL18RAP SLC4A7 AGFG1 C19orf38 SLC7A6 IKZF3 EXT1 EMILIN2 TRAF5 SIPA1L2 TP53I11 SULF2 IL4R PLIN3 ANXA1 RAB1A SLC22A15 MCTP2 HK3 TESPA1 SLC22A4 LRRFIP2 IFNGR2 KLRG1 BCL11B KLHL8 PPM1M RETN FLOT2 ACSL1 FEM1C MGA FAM217B RAB8B TMEM165 CDKAL1 WSB1 TTC39C PCMT1 CD22 SPN TIMM10B ATP8B4 PADI4 RRN3 PYHIN1 GPR84 CMTM6 LCK CD63 SAMD8 TNFAIP6 BCL2A1 ADGRG3 MPEG1 ARRB1 MYO10 TOX LDHB HLA-DRB4 HLA-DRB3 CLEC4D ARL4C TMEM167B IGIP ZBTB40 ITGA4 ITGAM VNN1 SHOC1 CGAS DNTTIP1 TRIB1 CD163 WDFY3 GOLGA8A OSBPL3 PRKCQ KLRD1 GNG5B CCR7 NPIPB11 ZFP36L2 DTHD1 MMP9 GPR160 PGD BCL6 SEC62 RNF125 MSRB3 RANBP9 BST1 SAT1 LCN2 GCNT4 ATP9A LY9 METTL9 PDPR FKBP9 NEDD4 GOLGA8B TMEM109 SP140 GBGT1 ATP5MJ IL1R1 DEFA1B CYSTM1 ITK BTN3A3 GPR27 IFIT1B RAB5IF GALT MMP8 GNAI3 EEF2 PSTPIP2 ST6GAL1 ATXN7L3 MAPKAPK2 NFKBIZ ETS2 SERINC5 KLF12 SCPEP1 CD4 AGAP9 APOBEC3D CD3G RPS6KA5 ALOX5 DRAM1 TMC8 CHI3L1 FAR2 LEF1 ST3GAL4 SCYL2 PIM2 YIPF1 CTC1 SORT1 CSGALNACT2 CCND2 TRAT1 NECAB1 ATP13A3 SLC38A1 CAMK4 NABP1 EMB KRAS CD27 MAPK14 TIFA IDI1 TLR1 SLC9D1 CD247 MYL12B IL1R2 UTRN LPGAT1 OTULINL BTN3A2 DYSF RSBN1 BMX FAR1 FAM151B CYRIB GZMK GPR141 DDX24 ETS1 SAMSN1 CAMK1D
Column: 12920_2023_1453_MOESM1_ESM.xlsx-170_genes-elements
Caption: The results of the normalization of the GSE**1**  Additional file 1. Table S1:The details of the DEGs, WGCNA, and intersection of them

Genes (350): CASP1 NLRP13 H2AC4 TXNIP ATG7 NOS2 GSDMC H2BC26 H2BC12 IRF2 UBE2D2 CPTP PRIM1 IL36B YWHAZ CSNK1A1 TFG H2BC9 FOXP3 MKI67 H4C13 H2AJ H4C15 ADORA2A MEFV IFI16 IKZF1 TSLP UBR2 ICAM1 CHMP7 USP24 CD14 H3C4 UCP1 H4C1 ACE2 PARP1 CEP55 CDK9 IRF3 H3C12 H2AB1 IL18 STK4 ETS1 FMR1 DUOX1 H2BC11 NLRP1 TNF BIRC2 ZBP1 GSDMA APIP PYDC2 BRD4 PDCD6IP NDUFA13 TCEA3 BRCC3 MRE11 NCR1 GZMB H4C6 CASP6 APOL1 CHRFAM7A TLR3 H2BC3 EZH2 SQSTM1 TUBB6 BAX H4C9 NLRP9 DRD2 MYD88 BHLHE40 NFS1 TRIM25 H4C8 DHX9 PANX1 PRTN3 IRAK3 CHI3L1 APAF1 KIF23 CASP3 IFIH1 SEC22B YWHAE HUWE1 USP8 LOC102724334 H3C6 H3C13 TREM2 HSP90AB1 HMGB1 PTPN11 CNR1 PRMT5 NINJ1 RBBP7 H4C2 ANO6 H2AZ1 ABL1 ASIC1 ZNF532 H3C8 HKDC1 GZMA EED H2AC6 SCAF11 MAPK14 TNFSF13B CTSG CASP8 PKN2 PRKN HSF1 H2BC5 FPR2 MAP3K7 NEDD4 TFAM STXBP2 CHMP1A USP47 LY96 H3-3A CHMP6 BST2 TLR2 HSP90AA1 GSDMB BSG CGAS H2AC8 AHSA1 H3C15 TET2 H3C3 H3C11 CITED2 CD274 MLKL CASP9 H3C10 SIRT1 ORMDL3 LYST H3C2 BNIP3 P2RX7 DNMT3A IL1B VTN NLRP3 CXCL8 H3C14 PKM METTL3 METTL14 H2BC17 FNDC5 H4C4 TLR8 POP1 H4C5 RBBP4 MELK NAIP RIPK3 IKBKE IL1RN AGER AIM2 IL18BP CAPN1 ELANE CEBPB CARD8 SMIM1 TRAF3 NFKB1 GSDMD PRF1 SERPINB1 CHMP4B USF2 H4C16 TRPM2 STXBP3 CASP5 SLC30A7 FOXO3 BIRC3 TLR9 H2AX GBP1 JUN EEF2K MST1 NR1H2 BAK1 ADORA1 ATG3 DPEP1 PYCARD SUZ12 DPP8 PCSK9 AKT1 PECAM1 ZDHHC1 RIPK1 H3C7 TRIM24 TP63 CHMP2A CDC37 PRDM1 ERP44 H4C14 GPER1 H2BC8 ULK1 IL27 ELAVL1 VDR TRIM21 ALK ADORA3 NEK7 PAK2 VPS4B H2AC20 CHMP3 BHLHE41 MDM2 H4C11 GJA1 SUGT1 CLEC5A PIF1 IL13 VIM GBP5 ANXA1 VPS28 MPEG1 H2AC18 SEZ6L2 EGFR ADORA2B MMP1 IL1A CASP4 STING1 SESN2 DNMT3B RNF103-CHMP3 BCL2 IL13RA2 H2BC1 IL36G DPP9 PTGS2 BTK IRF1 H2BC21 HDAC6 GLMN FNDC4 H2BC7 SLC16A4 H4C3 HTRA1 FGF21 H2BC14 CHMP2B PRIM2 SIGLEC14 E2F4 IL32 ATP6AP1 CRTAC1 POLA1 VCAM1 LRPPRC H2BC10 MUC20 FADD CHMP4A CAMP DNMT1 H2BC6 TREM1 IRGM NLRC4 H2AC7 NOS1 H3C1 SNIP1 TRIM31 GSDME H2AC14 STAT3 H2BC4 UTS2 ATF6 CHMP4C POLA2 MALT1 TFAP2A CYCS GSTO1 OSM RAB5A H2AC19 H2BC13 NLRP6 NFE2L2 H3-3B APOE MIB1 DDX3X TP53 PGF H2BC15 ANXA2 UBE2D3 BECN1 NLRX1 H2AZ2 NLRP7 PTEN EPHA2 TRAF6 H4C12 SETD7 PPARG SDHB CTSV GSK3B
Column: 12920_2023_1453_MOESM4_ESM.xlsx-GeneCards_database-Gene_Symbol
Caption: database consisting of a large amount of tumour or nontumor data. Two suitable datasets (GSE13**4**)  Additional file 4. Table S4: The details of PRGs

Genes (18): PYCARD NLRP2 PRKACA TNF NLRP7 TIRAP IL6 NOD2 NLRC4 IL18 NLRP3 NLRP6 SCAF11 NOD1 IL1B PJVK NLRP1 PLCG1
Column: 12920_2023_1453_MOESM4_ESM.xlsx-prior_reviews-GSDME
Caption: database consisting of a large amount of tumour or nontumor data. Two suitable datasets (GSE13**4**)  Additional file 4. Table S4: The details of PRGs

Genes (8): MAPK14 SOCS3 JAK2 S100A9 FCGR1A S100A8 S100A12 NLRC4
Column: 12920_2023_1453_MOESM4_ESM.xlsx-LASSO-genes
Caption: database consisting of a large amount of tumour or nontumor data. Two suitable datasets (GSE13**4**)  Additional file 4. Table S4: The details of PRGs

Genes (365): H2AC4 H4C8 FOXP3 CGAS IRF1 TLR9 IL27 CASP9 PIF1 SMIM1 MPEG1 CASP8 MDM2 PRIM1 FCGR1A CASP4 ATF6 ZDHHC1 H2BC3 DDX3X CHMP6 LRPPRC EPHA2 TIRAP H4C11 H4C16 ATG7 RBBP7 PARP1 H2BC17 VPS28 UBE2D2 H4C15 STING1 H2BC8 SESN2 TXNIP DNMT3A IL1B H4C3 YWHAE DPEP1 POP1 H2BC1 H2BC7 BRD4 PJVK H2AC8 ADORA3 FNDC4 H2BC21 BIRC3 EZH2 SETD7 H3C14 UTS2 TUBB6 ORMDL3 NFE2L2 MUC20 H4C5 ASIC1 H4C12 H2BC4 S100A8 STXBP3 KIF23 TNFSF13B TSLP H2AC6 NDUFA13 SCAF11 GBP5 H2BC5 H4C14 PGF CSNK1A1 NOD1 IKBKE RIPK1 TREM1 BTK H3C7 TFAM CTSV METTL14 BAK1 TCEA3 BIRC2 CDC37 H2BC26 GSK3B FADD PRF1 UBR2 GSDMB NLRP9 MELK VTN EGFR H3C10 USP47 FOXO3 SIRT1 FGF21 GLMN GPX4 TRIM31 H2BC9 GSDMA S100A9 IRGM PRTN3 IFI16 CHRFAM7A NLRP2 IFIH1 H2BC11 TRIM24 YWHAZ IKZF1 SEZ6L2 NLRC4 RNF103-CHMP3 MST1 DHX9 TFAP2A CASP3 HSP90AA1 PDCD6IP TLR2 HDAC6 MMP1 SQSTM1 H2BC15 PTGS2 LYST NOS2 CHMP2B MLKL RIPK3 PCSK9 H2BC10 H2AZ1 CHMP4A H3C2 BHLHE40 PTEN APIP CNR1 CLEC5A BCL2 STAT3 METTL3 H2BC14 EED SUGT1 NLRX1 H4C2 ANO6 NOD2 PRMT5 H3C11 BST2 BHLHE41 PYDC2 TP53 CPTP SNIP1 MIB1 SIGLEC14 CARD8 GZMB MALT1 ELAVL1 DRD2 H3C6 TREM2 CAPN1 OSM H2AC18 IRF2 NLRP13 UCP1 IL36G USP24 ADORA1 HKDC1 SEC22B TP63 H2BC13 DUOX1 GJA1 ULK1 CEBPB IL6 CITED2 POLA1 CEP55 GPER1 IL36B PLCG1 NLRP3 ANXA1 IRAK3 BAX DPP8 TET2 H3C15 NOS1 USF2 CASP1 H3C12 H4C1 ZBP1 CASP6 IL18BP BECN1 AIM2 SOCS3 LY96 PANX1 NFS1 MAP3K7 H2AC7 CHI3L1 ERP44 PECAM1 AHSA1 GSTO1 VCAM1 PKM TRAF3 H3C13 H4C13 IL13RA2 NLRP7 H3-3A PRIM2 HMGB1 H3C4 USP8 CHMP1A CYCS GSDMC H2AC19 HTRA1 SLC30A7 NINJ1 ADORA2B MYD88 AKT1 PPARG S100A12 ICAM1 H2AZ2 APAF1 H2BC12 ETS1 FMR1 PAK2 CHMP4B CHMP4C FNDC5 BSG ATG3 H4C9 MAPK14 TFG GZMA HUWE1 EEF2K ABL1 NR1H2 PRKACA H3C8 RAB5A CHMP3 MRE11 CHMP2A H2AC14 H4C4 IL32 NLRP6 DNMT3B NEK7 E2F4 ZNF532 ACE2 NAIP NFKB1 ANXA2 GBP1 CDK9 GSDMD FPR2 VPS4B CD14 CASP5 SUZ12 STK4 CHMP7 STXBP2 TRAF6 ALK HSP90AB1 H2AJ IRF3 TLR3 H3C3 RBBP4 P2RX7 TNF SERPINB1 NLRP1 HSF1 APOL1 CD274 CRTAC1 IL13 TRPM2 H3-3B H2BC6 TRIM21 JAK2 BNIP3 IL18 POLA2 SDHB TLR8 DNMT1 UBE2D3 CAMP MKI67 PRKN CXCL8 MEFV ELANE APOE JUN GSDME H4C6 PKN2 IL1RN H2AC20 NCR1 CTSG DPP9 ADORA2A BRCC3 VDR NEDD4 H2AX VIM H3C1 PYCARD H2AB1 PTPN11 IL1A TRIM25 LOC102724334 PRDM1 AGER ATP6AP1 SLC16A4
Column: 12920_2023_1453_MOESM4_ESM.xlsx-NLRC4-elements
Caption: database consisting of a large amount of tumour or nontumor data. Two suitable datasets (GSE13**4**)  Additional file 4. Table S4: The details of PRGs

Genes (30): TLR8 MAPK14 NFIL3 S100A12 ANXA3 CLEC4D CST7 SLC2A3 UPP1 S100A9 EXOC6 SLC26A8 MMP9 HP BCL2A1 JAK2 NLRC4 IL1R2 PADI4 ITGAM SOCS3 PYGL FKBP5 HK3 LDHA PPP1R3D FCGR1A S100A8 TXN MEF2A
Column: 12920_2023_1453_MOESM3_ESM.xlsx-six_algorithms-Betweenness
Caption: results were positive for the present study and contribute to further research (Additional files **3**)  Additional file 3. Table S3: The genes of six algorithms (Degree, EPC, MCC, DMNC, Closeness, Betweenness)

Genes (29): ITGAM CLEC5A CD177 FCGR1A SOCS3 HK3 HP JAK2 ARG1 FCER1G MMP8 BCL2A1 CST7 MAPK14 MMP9 S100A9 CLEC4D BCL6 S100A8 LDHA IL1R1 IFNGR1 NLRC4 ANXA1 IL1R2 HGF S100A12 TNFSF13B TLR8
Column: 12920_2023_1453_MOESM3_ESM.xlsx-six_algorithms-Closeness

Genes (29): IL1R1 MAP2K6 FCGR1A FCER1G S100A8 PFKFB2 NLRC4 TNFSF13B CLEC5A MAPK14 S100A9 HP MMP8 TLR8 HK3 IFNGR1 PFKFB3 S100A12 HGF JAK2 CLEC4D ANXA1 ARG1 MEF2A IL1R2 SOCS3 BNIP2 BCL6 IRAK3
Column: 12920_2023_1453_MOESM3_ESM.xlsx-six_algorithms-DMNC

Genes (29): ITGAM IFNGR1 MAPK14 HK3 HP ARG1 FCER1G IL1R1 FCGR1A HGF MMP8 MAP2K6 BCL6 S100A8 MMP9 JAK2 NLRC4 ANXA1 IL1R2 S100A9 S100A12 CLEC5A LDHA PFKFB3 CLEC4D IRAK3 TLR8 TNFSF13B SOCS3
Column: 12920_2023_1453_MOESM3_ESM.xlsx-six_algorithms-MCC

Genes (29): MAPK14 CST7 CLEC4D BCL6 IL1R1 S100A9 ARG1 IFNGR1 ITGAM NLRC4 MMP9 FCER1G HK3 FCGR1A IRAK3 GPR84 SOCS3 ANXA1 HP TLR8 BCL2A1 JAK2 IL1R2 MMP8 S100A12 TNFSF13B HGF CLEC5A S100A8
Column: 12920_2023_1453_MOESM3_ESM.xlsx-six_algorithms-EPC

Genes (30): FCGR1A MAPK14 CLEC5A PFKFB3 S100A9 NLRC4 FCER1G IFNGR1 EXOC6 HK3 TXN ITGAM CLEC4D S100A12 HP MMP9 SOCS3 JAK2 IL1R2 HGF S100A8 ARG1 PYGL LDHA IL1R1 PPP1R3D MMP8 ANXA1 IRAK3 TLR8
Column: 12920_2023_1453_MOESM3_ESM.xlsx-six_algorithms-Degree

Genes (47): TXN CD177 BCL2A1 ANXA1 ITGAM CLEC5A JAK2 NFIL3 TNFSF13B MEF2A BCL6 TLR8 PADI4 CST7 SLC2A3 IRAK3 S100A8 ANXA3 SOCS3 S100A12 NLRC4 CLEC4D LDHA S100A9 IL1R2 FCGR1A FKBP5 MAP2K6 IFNGR1 SLC26A8 MMP8 IL1R1 PFKFB2 HGF PYGL ARG1 HP UPP1 HK3 PFKFB3 MMP9 EXOC6 BNIP2 FCER1G PPP1R3D MAPK14 GPR84
Column: 12920_2023_1453_MOESM3_ESM.xlsx-13_hub_genes-elements

Paper: PMC9912626
